Paper: PMC11765086
Gene lists read by software from the paper's tables and supplementary files (Rummagene). Names were converted to human gene symbols, whatever the organism studied; row order is not kept.

Column: ijms-26-00558.nxml-Table_1-Human_Gene
Genes (8): AKT1, EIF2S1, EIF4EBP1, MAPK1, MAPK10, MAPK12, PRKAA1, RPS6KB1
